Gene lists read by software from the paper's tables and supplementary files (Rummagene). Names were converted to human gene symbols, whatever the organism studied; row order is not kept.

Genes (40): ALDH3A2, ARMC10, ARNT, BICD2, BICRAL, CDK5RAP2, DDX42, DNAJC2, FBXL14, GATAD1, GATAD2B, HBP1, IFT22, IFT54, KMT2E, LRRC34, MFSD11, MRPS25, NCOA6, NRCAM, OGA, OXNAD1, PDE4DIP, PLEKHA2, PNPLA8, PPP1R35, PRKRIP1, PSMC2, PTCD1, PURG, RILPL2, RINT1, SKP1, TRIM4, UBE2I, USP30, VIT, ZNF655, ZSCAN21, ZSCAN25
Column: v1.xml-Table_3-Gene_Symbol

Genes (34): ATRN, CACNA1D, CARHSP1, CCDC126, DR1, EIF5, ELL, ELOVL6, FKBP11, FOXP1, GOLM1, HPCAL1, ILF2, KDELR2, MARCKS, MAX, MED23, MMP16, MYOF, NAGLU, PBX3, PSMA2, PSMC3, SNX8, SRPX2, SRSF2, SSR2, STARD4, TCTN3, TNFSF10, TRIO, UBE2F, XBP1, ZNF782
Column: v1.xml-Table_4-Gene_Symbol

Genes (37): ARMC10, ATRN, BICD2, COPS6, DDX42, DNAJC2, GATAD1, HBP1, HMGB2, HPCAL1, IFT54, KDELR2, KMT2E, MARCKS, NAGLU, NRCAM, PITPNC1, PMPCB, PNPLA8, PPP1R35, PSMA2, PSMC2, PTCD1, PURG, RILPL2, RINT1, SEC61G, SKP1, SRPX2, SSR2, TRIM4, USP30, VRK3, ZKSCAN1, ZNF655, ZSCAN21, ZSCAN25
Column: v1.xml-Table_5-Gene_Symbol

Genes (47): ARMC10, ATP5MF, BCAP29, BUD31, CNPY4, COG5, COPS6, CPSF4, CYP3A5, DLD, DNAJC2, DUS4L, HBP1, IFT22, KMT2E, LAMB1, LAMB4, LHFPL3, MCM7, MEPCE, NAPEPLD, NRCAM, ORC5, PILRB, PMPCB, PNPLA8, POP7, PPP1R35, PRKRIP1, PSMC2, PTCD1, PUS7, RASA4, RELN, RINT1, SRPK2, THAP5, TRIM4, TRIP6, ZCWPW1, ZKSCAN1, ZKSCAN5, ZNF3, ZNF394, ZNF655, ZSCAN21, ZSCAN25
Column: v1.xml-Table_6-Gene_Symbol

Paper: PMC2778251
